Gene lists read by software from the paper's tables and supplementary files (Rummagene). Names were converted to human gene symbols, whatever the organism studied; row order is not kept.

Genes (44): ADCYAP1, AEBP1, AGR2, ANTXR1, AP2S1, BTG2, C1S, CHI3L1, CKAP4, COL1A2, COL6A2, CTSD, EGR1, F13A1, GAS1, HSPB1, HTRA1, IFIT2, IFITM1, IFITM2, IGFBP6, LGALS1, LSP1, LTBP2, LUM, LYVE1, MIA, NBL1, PDGFRL, PDLIM4, PLA2G2A, PLAC9, PPIB, PTHLH, RCAN1, S100A4, SCRG1, SGK1, SH3BGRL3, SMOC2, SSR4, THBS2, TMSB10, TUBA1C
Column: 12967_2025_6225_MOESM2_ESM.docx-0-Gene

Paper: PMC11863857
